Paper: PMC5710163
Source: Rummagene, which extracts columns of genes from supplementary tables. Genes are given as human symbols even where the study used another organism, and not in the table's order.

Column: peerj-05-4047-s001.odt-Táblázat2-Gene; peerj-05-4047-s004.odt-Táblázat2-Gene; peerj-05-4047-s002.odt-Táblázat1-All_samples; peerj-05-4047-s002.odt-Táblázat1-Head_samples; peerj-05-4047-s002.odt-Táblázat1-Thorax_samples; and 1 more
Caption: all samples, eight candidate genes had an M value below the threshold of 1.5 (**Table S1**)  Expression stability ( M) values of the eleven candidate reference genes in the different sample groups as calculated by geNormLower M value indicates more stable expression. The most stable gene pair in each sample group is highlighted in bold  Click here for additional data file
Genes (9): ARF1 ARF4 EEF2 GAPDH PRPF3 RHO RPL10 RPL7A RPS8
